Paper: PMC9079006
Source: Rummagene, which extracts columns of genes from supplementary tables. Genes are given as human symbols even where the study used another organism, and not in the table's order.

Column: mmc1.docx-1-Gene_name
Genes (34): AFTPH, AOC3, ARHGAP25, ATP6V1B2, CACUL1, CD302, CHI3L1, CUL4B, DNPEP, DOCK5, FBXL13, FBXL20, IKBIP, IRAG2, ITGA5, LAMP2, LILRA2, MAPK13, MIA2, MYO9B, NDE1, OGA, PIGX, PRKACA, PTEN, PUM2, RELL1, SLC43A2, STK4, STX17, STXBP5, TGFBR2, VAC14, WIPF1

Column: mmc1.docx-1-Gene_name_1
Genes (35): ADGRE3, AHCTF1, ARRDC3, ASF1B, BCAS3, CASS4, CD93, CDK19, CYP4F3, ERBIN, FAM91A1, FEZ2, GALNT3, GPSM2, GTF2H2C, JARID2, MAP2K4, MME, MPZL1, NLRX1, PKN2, PLOD1, PPIF, PTP4A3, RAPGEF2, RESF1, RGS2, RHOB, RSBN1L, SKI, TUFT1, VPS8, WLS, ZNF117, ZNF398

Column: mmc1.docx-1-Gene_name_2
Genes (9): CACNB4, CYP27A1, GRAMD1C, HOMER3, KIF27, LETM2, MAP3K6, NRG1, RMDN2
